Paper: PMC11659365
Gene lists read by software from the paper's tables and supplementary files (Rummagene). Names were converted to human gene symbols, whatever the organism studied; row order is not kept.

Column: 10434_2024_Article_16223.nxml-Table_7-Gene_risk_group
Genes (19): BARD1, BRCA2, BRIP1, CDKN2A, CHEK2, FH, MITF, MSH3, MUTYH, NTHL1, PALB2, PMS2, POLE, RAD51D, RECQL4, SDHA, SDHC, TP53, VHL
